Paper: PMC12328186
Source: Rummagene, which extracts columns of genes from supplementary tables. Genes are given as human symbols even where the study used another organism, and not in the table's order.

Column: fnut-12-1636203.nxml-Table_2-ID
Genes (10): C9, C3, C5, C4A, C12orf57, PLAC8, C6, C2, SUPT20H, C7
